Gene lists read by software from the paper's tables and supplementary files (Rummagene). Names were converted to human gene symbols, whatever the organism studied; row order is not kept.

Genes (36): ABTB2, ARX, CACNB1, CADM1, CAPN3, CAVIN1, CILP2, CKLF, DENND2B, DNASE1L3, FGFR1, GLT8D2, KHK, KIF17, LAMB2, LAT2, LGALS1, MCHR1, MSH4, NOXRED1, NPR2, PIK3CD, PLEKHF1, PLXND1, PRRX1, PTGDS, RHOB, SAT1, SDR42E1, SERPINF1, SPEG, TMEM38B, TMPRSS9, TPM1, WNT6, ZFP36
Column: pone.0206914.s003.xlsx-aTC_UTvS37AS67A_log2fc1_Enrich-Unnamed_6
Caption: (GO) terms for biological processes (S1 Table), cellular component (S2 Table) and molecular function (**S3 Table**)  Enrichment analysis of Molecular Function of deregulated genes in alpha TC cells.Functional enrichment analysis of gene ontology (GO) terms for molecular function, shows the differentially expressed genes due to ARX WT or ARX phosphorylation mutants compared to UT in alpha TC cells, with a log2 fold change with +/->1 cutoff value used as the input into EnrichR. The GO terms were ranked based on the combined EnrichR score of both the p-value (Fisher exact test) and the z-score (deviation from the expected rank) (Chen et al 2013, BMC Bioinformatics, 14, 128).(XLSX)  Click here for additional data file

Paper: PMC6231642
